Paper: PMC3031664
Source: Rummagene, which extracts columns of genes from supplementary tables. Genes are given as human symbols even where the study used another organism, and not in the table's order.

Column: v1.xml-TABLE_1-Unnamed_0
Genes (6): C11orf65, CD274, CD40, CD80, CD86, PDCD1LG2
